Source: Rummagene, which extracts columns of genes from supplementary tables. Genes are given as human symbols even where the study used another organism, and not in the table's order.

Genes (8): BCL2, BCL2A1, BCL2L1, BCL2L2, MCL1, NCOA3, NFKB1, RELA
Column: 12672_2023_635_MOESM2_ESM.docx-3-Genes
Caption: Supplementary file2 (DOCX 27 KB)

Genes (5): BCL2, BCL2A1, BCL2L1, BCL2L2, MCL1
Column: 12672_2023_635_MOESM2_ESM.docx-4-Gene_promoters
Caption: Supplementary file2 (DOCX 27 KB)

Genes (41): ABCB1, ANXA4, ATAD2, CARM1, CBX1, CCNT1, CDX2, CNTN2, DCTN1, DDX27, EP300, H4C1, HAT1, JAK2, KISS1, KPNB1, MCRS1, MYOD1, NAP1L1, NCOA3, NFATC1, NPM1, NR3C2, NR5A1, NRG1, NUDT21, POLD3, POLD4, PREX1, PRMT1, RBM25, RPS6KA1, SKP2, SOX9, SUMO1, SYT1, SYT2, TTC5, UBC, USP1, VHL
Column: 12672_2023_635_MOESM2_ESM.docx-5-Proteins
Caption: Supplementary file2 (DOCX 27 KB)

Paper: PMC9975134
